Source: Rummagene, which extracts columns of genes from supplementary tables. Genes are given as human symbols even where the study used another organism, and not in the table's order.

Genes (7): DOCK8 DSG1 CDSN WAS FOXP3 SPINK5 PGM3
Column: v1.xml-Table_1-Syndrome

Paper: PMC4254569
